Source: Rummagene, which extracts columns of genes from supplementary tables. Genes are given as human symbols even where the study used another organism, and not in the table's order.

Genes (5): MSH2, MLH1, MSH6, EPCAM, PMS2
Column: JO2018-3979135.nxml--Gene
Caption: ovaries (9–14%), stomach (13–19%), small intestine, urinary tract, and central nervous system [22, 23] (**Table 1**)  Genes associated and cancer risks for HNPCCMLH1MSH2MSH6PMS2EPCAM

Paper: PMC5937448
